Paper: PMC2695002
Gene lists read by software from the paper's tables and supplementary files (Rummagene). Names were converted to human gene symbols, whatever the organism studied; row order is not kept.

Column: pone.0005983.s001.xls-Sheet1-Unnamed_1
Caption: associated with breast cancer risk. The pathways, genes and SNPs analysed are listed in **Table S1**  Genotype frequencies for all SNPs in cases and controls(0.07 MB XLS)  Click here for additional data file
Genes (68): ABL1, AIFM2, AKTIP, AURKA, AXIN2, BRAF, BRCA1, BRCA2, CASP5, CCND1, CCND2, CCND3, CCNE1, CDK2, CDK4, CDK6, CDK7, CDKN1A, CDKN1B, CDKN2A, CDKN2B, CDKN2C, CDKN2D, DNMT3A, DPYD, E2F2, E2F3, EHBP1, ERBB2, ESR1, FANCE, FILIP1L, GALNT15, HCN1, IL18, JAZF1, KLK3, KRAS, LIG4, MLH1, MLH3, MSH2, MSH3, MSH6, MSMB, MTHFD1, MTHFS, NMI, NRIP1, PGR, PIK3CA, PMS1, PMS2, RAD51, RAD52, RB1, RBBP8, RGCC, RUVBL1, STAG3, TGFB1, TOX3, TP53, TYMS, XRCC2, XRCC3, XRCC5, XRCC6

Column: pone.0005983.s002.xls-Supplementary_Table_2-Unnamed_1
Caption: the 1% level (Table 1). The test results for every SNP are given in **Table S2**  The logistic regression results for all SNPs.(0.36 MB XLS)  Click here for additional data file
Genes (68): ABL1, AIFM2, AKTIP, AURKA, AXIN2, BRAF, BRCA1, BRCA2, CASP5, CCND1, CCND2, CCND3, CCNE1, CDK2, CDK4, CDK6, CDK7, CDKN1A, CDKN1B, CDKN2A, CDKN2B, CDKN2C, CDKN2D, DNMT3A, DPYD, E2F2, E2F3, EHBP1, ERBB2, ESR1, FANCE, FILIP1, GALNT15, HCN1, IL18, JAZF1, KLK3, KRAS, LIG4, MLH1, MLH3, MSH2, MSH3, MSH6, MSMB, MTHFD1, MTHFS, NMI, NRIP1, PGR, PIK3CA, PMS1, PMS2, RAD51, RAD52, RB1, RBBP8, RGCC, RUVBL1, STAG3, TGFB1, TOX3, TP53, TYMS, XRCC2, XRCC3, XRCC5, XRCC6
